Gene lists read by software from the paper's tables and supplementary files (Rummagene). Names were converted to human gene symbols, whatever the organism studied; row order is not kept.

Genes (6): GABRB2, GABRA5, GABRA1, GABRD, GABRE, GABRA6
Column: WJP-14-784.nxml-Table_2-Receptor_subunit

Paper: PMC11230097
